Paper: PMC7573826
Gene lists read by software from the paper's tables and supplementary files (Rummagene). Names were converted to human gene symbols, whatever the organism studied; row order is not kept.

Column: fphar-11-537519.nxml--Sirtuin
Caption: protein deacetylases and ADP-ribosyltransferases, consist of seven members from SIRT1-SIRT7 (Finkel et al., 2009) (**Table 1**)  Main biological function of mammalian SirtuinsSIRT1SIRT2SIRT3SIRT4SIRT5SIRT6SIRT7
Genes (7): SIRT7, SIRT2, SIRT6, SIRT4, SIRT3, SIRT5, SIRT1
